Paper: PMC10696536
Gene lists read by software from the paper's tables and supplementary files (Rummagene). Names were converted to human gene symbols, whatever the organism studied; row order is not kept.

Column: HSAG-28-2333.nxml--Participant_code
Caption: themes and eight categories were identified. Data analysis produced the findings, as outlined in **Table 1**  Demographic informationF1F2F3F4F5F6F7F8F9F10
Genes (8): F8, F3, F7, F10, F2, ATP5PF, F9, F5
